Paper: PMC7661519
Gene lists read by software from the paper's tables and supplementary files (Rummagene). Names were converted to human gene symbols, whatever the organism studied; row order is not kept.

Column: 41598_2020_Article_76701.nxml--LncRNA_gene_name
Caption: Tables 3 and **4**  The detailed results of the co-expression analysis between the differentially expressed LncRNAs and mRNAsRAD52CRIP2FRMD3RAPGEF5ATXN7
Genes (14): ARMC9, CALCOCO1, FAM149B1, FAM241B, HDHD2, HSD17B11, IFI44, LOXL2, LRWD1, MCM8, MIB2, NF1, TEX46, TPRG1

Column: 41598_2020_Article_76701.nxml--Correlated_mRNA_name
Caption: Tables 3 and **4**  The detailed results of the co-expression analysis between the differentially expressed LncRNAs and mRNAsRAD52CRIP2FRMD3RAPGEF5ATXN7
Genes (5): ATXN7, CRIP2, FRMD3, RAD52, RAPGEF5
